Paper: PMC11589864
Source: Rummagene, which extracts columns of genes from supplementary tables. Genes are given as human symbols even where the study used another organism, and not in the table's order.

Column: 41598_2024_Article_72408.nxml-Table_2-Gene
Genes (6): GAPDH, SLC4A4, SPINK4, ALDH3A1, SMIM22, AQP5
